Paper: PMC2970587
Source: Rummagene, which extracts columns of genes from supplementary tables. Genes are given as human symbols even where the study used another organism, and not in the table's order.

Column: 1471-2172-11-51-S4.XLS-II_Function-TABLE_2_Changes_in_Immune_gene_expression_during_immunising_infections; 1471-2172-11-51-S4.XLS-II_Function-Unnamed_18; 1471-2172-11-51-S3.XLS-II_Function-TABLE_2_Changes_in_Immune_gene_expression_during_immunising_infections; 1471-2172-11-51-S3.XLS-II_Function-Unnamed_18; 1471-2172-11-51-S2.XLS-II_Function-TABLE_2_Changes_in_Immune_gene_expression_during_immunising_infections; and 3 more
Caption: canonical pathways associated with this data set were Acute Phase Response Signalling (P = **4**)  Additional file 4The modulation of canonical pathways during Challenge is tabulated. The data set is described: a Significance level. b Proportion of pathway associated genes. c Genes associated with Canonical Pathways in the Ingenuity Pathways Knowledge Base where at least one comparison has a P value < 0.05 (shown in bold type). Differential expression of genes in pooled samples PI_I1, PI_I2, PI_I3, I1_I2, I1_I3, I2_I3 are shown. Down-regulated genes with more than a 1.3-fold decrease (-1.3) and a P value < 0.05 are highlighted green. Up-regulated genes with > 1.3-fold increase and a P value < 0.05 are highlighted red. Genes where the change is less than a 1.3-fold decrease or increase and with a P value < 0.05 are highlighted grey  Click here for file
Genes (89): TRAF5, IL10RB, ISG20, YARS1, IL22RA1, LBP, ITGAV, CD180, VAMP7, CD79A, EFNA1, SWAP70, CD247, HPS1, HPX, FGG, BLK, VTN, VNN1, FCER2, LDLR, HLA-DMA, DCN, PPARD, ITGB1, ACVRL1, CRP, DMBT1, SPHK2, ELMO1, HLA-DRA, HSPA5, ATP2C1, THBS1, APOH, SERBP1, TRAF3IP2, MSR1, FASN, NINJ2, FYN, TRAF6, B2M, OGT, SOD1, NR1H2, HLA-DMB, TCF4, CYFIP2, CD3G, RABGEF1, ARID1A, CASP4, MST1, CXCR3, PTPRC, CD81, ITGA3, PSME2, GPX4, DDX3X, CNIH1, A2M, DDR1, MARCO, SMAD4, F11, GAB2, IK, HLA-DRB1, BCR, IL20RA, HLA-DQB1, CAT, IL10RA, CDO1, SEMA4D, AMBP, FCGR3A, NDFIP1, CD47, AP3D1, IL18BP, CD48, CCL16, ALB, PPIB, ITGA9, C1QB

Column: 1471-2172-11-51-S4.XLS-II_pathways-Unnamed_3; 1471-2172-11-51-S3.XLS-II_pathways-Unnamed_3; 1471-2172-11-51-S2.XLS-II_pathways-Unnamed_3; 1471-2172-11-51-S1.XLS-II_pathways-Unnamed_3
Genes (60): HSPA8, GNAI1, PSME2, ITGAV, LDLR, CD247, ITGA3, HSP90AA1, ACTG2, ALB, DDR1, APOH, BLVRB, ITIH4, ITGA9, TAP2, GAK, HLA-DMB, FGG, LBP, HLA-DMA, FCGR3A, ARPC2, CLTC, TCF4, CALM3, HSPA5, TRAF6, ITGB1, GNA14, HLA-DQB1, HPX, CD59, RBP5, CD48, UBE2D2, IL10RA, CRP, IL10RB, HLA-DRA, USP15, UBE2J1, PSMD5, USP4, B2M, FYN, C1QB, C7, ITIH2, HLA-DRB1, RAB5C, USP10, CD79A, CD3G, UBE4A, AMBP, FCER2, A2M, HNRNPK, C4A

Column: 1471-2172-11-51-S4.XLS-CI_Functions-Table_4_Modulation_of_Immune_gene_expression_during_challenge_infection; 1471-2172-11-51-S4.XLS-CI_Functions-Unnamed_18; 1471-2172-11-51-S3.XLS-CI_Functions-Table_4_Modulation_of_Immune_gene_expression_during_challenge_infection; 1471-2172-11-51-S3.XLS-CI_Functions-Unnamed_18; 1471-2172-11-51-S2.XLS-CI_Functions-Table_4_Modulation_of_Immune_gene_expression_during_challenge_infection; and 3 more
Genes (104): SGK1, ATP2C1, FCER2, TCF4, CD151, CAMLG, SMPD1, EWSR1, CDO1, HNRNPH1, TIAM1, PROC, AP2M1, RXRB, TTC3, STAT1, HSPB1, VNN1, STAT3, PRODH, CD5, NCF4, HSPB8, NR1H2, S1PR4, SELENOS, CYFIP2, TLR6, CNIH1, ICOS, DDX41, PHB2, SERBP1, PDGFRL, ALB, NFE2L1, ENO1, GLUD1, ALDOA, HSD11B1, CCL20, BAD, IFNAR2, TDO2, SRF, RXRA, HPX, MAT2A, HLA-DMA, SPTAN1, GANAB, CFHR1, TRAF3, DLGAP4, HEBP1, ATG12, UBB, ARFGAP1, FBLIM1, SBF2, TF, TACC3, GPX1, AHSG, GPT2, B2M, MSN, PIGK, CIDEB, DUT, POLR3A, APOE, PRDX5, CD81, NAPA, TRAF5, LGALS3, BCR, GHR, SOD2, BLVRA, CD47, CXCL12, PCTP, AFAP1L2, PGRMC2, AMBP, HLA-DQB1, CHCHD2, SLAMF7, UQCRC2, CYP2J2, SERPINA3, SPEN, FCGRT, C9, UMPS, IL4R, C3, TNFRSF4, USE1, ATP2B4, AP3D1, KLF2

Column: 1471-2172-11-51-S4.XLS-CI_pathways-Unnamed_3; 1471-2172-11-51-S3.XLS-CI_pathways-Unnamed_3; 1471-2172-11-51-S2.XLS-CI_pathways-Unnamed_3; 1471-2172-11-51-S1.XLS-CI_pathways-Unnamed_3
Genes (23): BLVRA, TCF4, IL4R, ITIH3, SERPINA3, FCER2, HNRNPK, ALB, C9, TRAF3, C1QC, AHSG, AMBP, C3, B2M, C7, HLA-DMA, ITIH2, TRAF5, HLA-DQB1, HPX, TF, STAT3

Column: 1471-2172-11-51-S4.XLS-Expt2_with_Expt1-Unnamed_0; 1471-2172-11-51-S3.XLS-Expt2_with_Expt1-Unnamed_0; 1471-2172-11-51-S2.XLS-Expt2_with_Expt1-Unnamed_0; 1471-2172-11-51-S1.XLS-Expt2_with_Expt1-Unnamed_0
Genes (40): HSPB1, STAT3, CD81, SPTAN1, FCER2, APOE, SOD2, RXRA, B2M, SPEN, ALDOA, DUT, CD151, UMPS, CDO1, PCTP, CD47, PROC, CNIH1, USE1, BCR, TRAF5, CYP2J2, SMPD1, ALB, HPX, POLR3A, AMBP, FCGRT, VNN1, FBLIM1, SBF2, TCF4, SERBP1, HLA-DMA, ATP2B4, EWSR1, NR1H2, ATP2C1, CYFIP2

Column: 1471-2172-11-51-S4.XLS-Additional_file_4-Unnamed_3
Genes (23): C3, HLA-DQB1, ITIH2, RIPK1, ITIH3, AHSG, HPX, HNRNPK, AMBP, STAT3, B2M, C1QC, ALB, TCF4, HP, SOD2, SERPINA3, TF, IL4R, FCER2, C9, C7, HLA-DMA

Column: 1471-2172-11-51.nxml--Gene
Caption: expression using quantitative real-time PCR (qRT-PCR) was done as described previously [5]. Oligonucleotides (Table **2**)  Oligonucleotide sequences of ovine GAPDH and a selected range of genes employed for SYBR Green real time PCRGAPDHNovel GeneGNLYSLACXCR3TRAF3TLR6LOC509457
Genes (6): GAPDH, CXCR3, SLA, TLR6, TRAF3, GNLY

Column: 1471-2172-11-51-S3.XLS-additional_file_2-Additional_file_3_Modulation_of_immune_gene_expression_during_challenge_infection
Caption: selected genes in the sample pools were assessed by qRT-PCR. The genes assessed were CXCR**3**  Additional file 3Changes in immune gene expression during the Challenge infection are tabulated. The data set is described: a Genes associated with Immune Function in the Ingenuity Pathways Knowledge Base where at least one comparison has a P value < 0.05 (shown in bold type). Differential expression of genes in pooled samples PI_C1, PI_C2, PI_C3, C1_C2, C1_C3, C2_C3 are shown. Down-regulated genes with more than a 1.3-fold decrease (-1.3) and a P value < 0.05 are highlighted green. Up-regulated genes with > 1.3-fold increase and a P value < 0.05 are highlighted red. Genes where the change is less than a 1.3-fold decrease or increase and with a P value < 0.05 are highlighted grey  Click here for file
Genes (111): UBB, FCER2, PRODH, ALDOA, ARFGAP1, ICOS, SPTAN1, APOE, NCF4, GLUD1, CHD4, CFHR1, AP2M1, SRF, AHSG, IFNAR2, EFNB1, HLA-DMA, SLAMF7, HPX, CD81, SERPINA3, TF, ATG12, USE1, NR1H2, SMPD1, CCL20, ATP2C1, BCR, MSN, PGRMC2, AMBP, DUT, HNRNPH1, PDGFRL, CHCHD2, EWSR1, NAPA, TACC3, SELENOS, RXRA, CYP2J2, RXRB, PCTP, CD2, B2M, TLR6, STAT3, CD47, HP, RIPK1, CYFIP2, BAD, TTC3, DLGAP4, HSD11B1, NFE2L1, HEBP1, SERBP1, CNIH1, CD151, CDO1, GPX1, CIDEB, CAMLG, UQCRC2, AFAP1L2, IL4R, MAT2A, PROC, S1PR4, FBLIM1, CXCL12, POLR3A, TIAM1, AP3D1, GHR, ENO1, HSPB8, SOD2, PRDX5, SPEN, LGALS3, HSPB1, SGK1, PHB2, C3, ALB, CD5, TDO2, GANAB, ATP2B4, SBF2, UMPS, KLF2, TNFRSF4, TRAF5, STAT1, FCGRT, HLA-DQB1, GPT2, DDX41, TRAF3, BLVRA, PIGK, TCF4, C9, VNN1, WIPF1, CD247

Column: 1471-2172-11-51-S2.XLS-Additional_File_2-Unnamed_3
Caption: changes over time between transcript levels assessed by qRT-PCR or by the microarray (Figure **2**)  Additional file 2The modulation of canonical pathways during Immunising infections is tabulated. The data set is described: a Significance level. b Proportion of pathway associated genes. c Genes associated with Canonical Pathways in the Ingenuity Pathways Knowledge Base where at least one comparison has a P value < 0.05 (shown in bold type). Differential expression of genes in pooled samples PI_I1, PI_I2, PI_I3, I1_I2, I1_I3, I2_I3 are shown. Down-regulated genes with more than a 1.3-fold decrease (-1.3) and a P value < 0.05 are highlighted green. Up-regulated genes with > 1.3-fold increase and a P value < 0.05 are highlighted red. Genes where the change is less than a 1.3-fold decrease or increase and with a P value < 0.05 are highlighted grey  Click here for file
Genes (47): PSMD5, AMBP, FGG, HLA-DRB1, ITGA3, APOH, FYN, CRP, HLA-DQB1, HNRNPK, TAP2, ITIH2, HSP90AA1, CD48, ALB, UBE4A, USP10, LBP, HLA-DMB, HSPA8, HLA-DMA, TCF3, FTL, B2M, ITGAV, HSPA5, UBE2D2, RAB5C, A2M, ITIH4, HPX, ACTG2, USP4, UBE2J1, TCF4, C4A, STAT3, FCER2, RPS6KB2, ITGB1, ITGA9, CANX, PSME2, HLA-DRA, RBP5, TRAF6, USP15

Column: 1471-2172-11-51-S1.XLS-additional_file_1-Additional_file_1_Changes_in_immune_gene_expression_during_immunising_infections
Caption: the majority of cases the changes observed were similar for all ESTs (for example HSP90AA**1**)  Additional file 1Changes in immune gene expression during the Immunising infections are tabulated. The data set is described: a Genes associated with Immune Function in the Ingenuity Pathways Knowledge Base where at least one comparison has a P value < 0.05 (shown in bold type). Differential expression of genes in pooled samples PI_I1, PI_I2, PI_I3, I1_I2, I1_I3, I2_I3 where treated as described in Methods. Down-regulated genes with more than a 1.3-fold decrease (-1.3) and a P value < 0.05 are highlighted green. Up-regulated genes with > 1.3-fold increase and a P value < 0.05 are highlighted red. Genes where the change is less than a 1.3-fold decrease or increase and with a P value < 0.05 are highlighted grey  Click here for file
Genes (97): HLA-DRA, TRAF6, ITGA3, MARCO, CRP, YARS1, HLA-DMB, SERBP1, CD180, CD79A, ATP2C1, IL18BP, FGG, THBS1, OGT, HPX, DCN, LDLR, VAMP7, CCL16, CANX, FCGR3A, CD81, CASP4, NR1H2, AP3D1, TRAF5, DDR1, TRAF3IP2, CNIH1, FCER2, LBP, NINJ2, VTN, MST1, FTL, SWAP70, IL22RA1, ISG20, FASN, IK, CDO1, BLK, CD247, PPIB, ELMO1, STAT3, NDFIP1, RPS6KB2, DMBT1, EFNA1, SMAD4, GPX4, HLA-DMA, MSR1, B2M, IL20RA, PPARD, FYN, CAT, ARID1A, PSME2, CYFIP2, HLA-DQB1, IL10RA, APOH, HPS1, C1QB, ITGB1, TCF4, A2M, ACVRL1, AMBP, CD48, CXCR3, ITGAV, DDX3X, F11, IL10RB, TGFBR2, PTPRC, SEMA4D, SLC37A4, BCR, SPHK2, CD3G, GAB2, CD151, HLA-DRB1, CD47, VNN1, TCF3, ITGA9, RABGEF1, HSPA5, ALB, SOD1
